Gene lists read by software from the paper's tables and supplementary files (Rummagene). Names were converted to human gene symbols, whatever the organism studied; row order is not kept.

Genes (9): CCL2 CXCL10 IFNB1 IFNG IL17A IL2 IL4 IL6 TNF
Column: 41541_2024_Article_973.nxml-Table_7-Unnamed_2; 41541_2024_973_MOESM1_ESM.pdf-1-Unnamed_1; 41541_2024_973_MOESM1_ESM.pdf-2-Unnamed_1

Genes (16): CCL2 CXCL10 IFNB1 IFNG IFNL3 IL17A IL2 IL4 IL6 RIGI SOCS3 STAT1 STAT2 STAT3 TGFB1 TSLP
Column: 41541_2024_973_MOESM1_ESM.pdf-0-Unnamed_1

Paper: PMC11502657
